Gene lists read by software from the paper's tables and supplementary files (Rummagene). Names were converted to human gene symbols, whatever the organism studied; row order is not kept.

Genes (473): CP EGR3 ANGPTL4 ATF3 CNN2 ZFP36L2 FABP5 LCP1 RUNX3 HSPA6 CD48 ARL4C HSPA8 C11orf96 ADM ANXA1 DNAJB4 CRYAB HSPA1B AKR1C3 GPR171 YWHAZ CD209 GBP1 UGCG PIM1 CLEC4E ZFAND2A CLU EGR1 CA2 IER3 LYN SERPINH1 TRIB2 ADRB1 PID1 PAPSS2 NEURL2 CXCL3 USP53 S100A9 CTSL TNS1 FCGBP ACTG1 ARL4D TAGLN2 C1S PRPF40A CCR1 HMOX1 PLAU SNAI1 HERPUD1 ADGRE2 HSPH1 PPDPF CXCR4 TNFSF14 PLP2 LGALS1 B3GNT5 CTSD BASP1 CPVL ISYNA1 IGFBP5 ADAM8 HES1 SLC39A14 DDX3Y MTPN CCDC71L HCAR2 SLC7A8 PHLDA1 CR1 GPR84 GCA IL6 H2AC25 GLUL S100A6 NET1 PTGS2 IQGAP2 CH25H FTH1 LMNA PDIA4 IRF8 KLF9 VIM NEDD9 SLCO4A1 LILRA5 DNAJB1 BHLHE41 ALDH1A1 RGCC RSAD2 DHCR24 IFT25 SLC25A37 ARPC5 SIGLEC10 CTC1 EMP3 SERPINB1 ADAMTS1 THBS1 HHEX RASD1 DUSP6 TREM1 TIMP3 RIPOR2 ACKR4 OLR1 S100A8 THBD APOE SGK1 CYBB PADI2 NCOA7 FCGR3A PLBD1 DNAH11 CCL2 MAP1B MCEMP1 COXFA4L3 STARD4 AQP9 RHOB NRIP3 CCL5 EGR4 GATM DDIT4 HMGB2 SERPING1 RAC2 FADS1 CFH FN1 FCGR2B TSC22D1 VSIG4 PMP22 IGF2 NRARP RASGEF1B PLAC8 HBA1 H1-10 C1QB UACA CITED2 CCL3 IL2RA CSTA HSPA5 TFRC RGS16 VMP1 TUBA1A CD55 LGALS3 SMC4 PRRG4 NAMPT FBP1 VCAN MGP IGFBP4 HBB RCAN1 TNFAIP3 ELL2 PFN1 CHI3L2 NFKBID RBBP8 CLEC5A CCL3L1 HK2 ANXA2 NFIA MMP2 CEMIP2 HBA2 CKS2 RND3 GDF15 LDLR DUSP21 NUPR1 CALR CALM1 MS4A4A GLIPR2 S100A10 RGS21 ZMAT3 EREG ACTB COL27A1 SRGN MSMO1 CD1E PDK4 TIMP1 NDRG1 CCR7 KBTBD8 CFL1 CXCL1 CAMK2N1 TUBA4A GEM CSTB SERPINB9 PLK2 SLC25A19 C1R PDGFB GPNMB HSPB1 SCD DUSP4 SH3BGRL3 ARHGDIB EGLN3 CXCL12 POLR3G PIM2 ALOX5AP GZF1 IGFBP7 HCAR3 TRIB1 PTX3 STK17B ZFP36 MARCKSL1 RGL1 ENO2 TPM3 NUAK2 ICAM1 TUBA1B SLC2A5 SIDT2 MT2A LIPA TNFAIP6 SELL INSIG1 ALDOC BIRC3 RNASE1 TAGAP CD300E CD52 SIGLEC1 RND1 LGMN IRF4 NFIX PHACTR1 HOXB2 SYNE2 KLF2 APOBEC3A POLR1F IRF1 ACSL4 CD163 ARID5B PLIN2 FOLR2 QPCT PNCK AK4 CLEC10A INHBA TNIP3 H3-3A SLAMF8 LILRB5 F3 CD69 PLEK BCL2A1 CDKN1C AREG ATP1B1 CFP PPIF S100A4 RAB27A KMO MS4A7 C1QC FAM13A SOCS3 IL1B CCL20 MNDA APOC1 RNASE2 ATF5 SELENOP SOD2 GNB1 TAGLN IL23A LIF MMP19 PHLDA2 TGM2 IER5 ZBTB10 KYNU LHFPL2 FTL SLC2A3 TCHH FLT1 UCP2 GLRX CHST2 NR4A1 RAB42 TRPM2 IFIT2 GPR183 PSAP IFITM1 PKIB DUSP2 OSM LYVE1 VASP ARL5B TENT5A CXCL2 JMY HILPDA HBEGF HSP90B1 SOX4 SDC4 TNF C3 NFKBIA PAG1 CCL4 CD83 CCL8 IL1R2 CXCL10 DNAJB11 NR4A3 EMP1 ABL2 ABCA1 MAFF C5AR1 EIF4E SCIN P2RY1 IFITM3 HAMP CD44 OTUD1 FPR1 BCAS2 FGR DNAAF1 MXD1 ADGRE5 CDC42EP3 DUSP5 TCEAL9 EZR SLC7A5 FAM43A LYPD3 GPX3 AHR HTRA1 H2BC5 S100A11 NLRP3 LYZ GPAT3 HSPA1A FAM107B SQLE IL1A FILIP1L LEPR A2M ZEB1 TPM4 ZFP36L1 COTL1 CD14 IL10 IL2RG FLNA KDM5B SNX10 PLTP EGR2 MERTK HMGCS1 IL18R1 ACTR2 LFNG HSP90AA1 ID3 AKAP12 RNF19B RHOBTB3 ACTRT3 RGS1 ID2 APOD PLOD2 SLC39A8 HSPA1L BTG2 PPA1 MRC1 ARRDC3 VEGFA NR1D1 IFITM2 BAG3 ANKRD37 PLA2G2A G0S2 JUN CCL22 PRDM1 OLIG1 FDFT1 FKBP1A MID1IP1 C1QA IL1RN CCL4L2 NR4A2 LY6K STK38L FPR3 MFAP4 RARRES1 EFEMP1 HSPD1 CXCL8 SPP1 TXNIP GLDN RGS2 F13A1 SERPINE1 ZNF618
Column: JEM_20231011_TableS3.csv--Unnamed_0

Genes (464): NLRP3 MMP19 C5AR1 HHEX TXNIP AHR CA2 BTG2 SGK1 PID1 VMP1 TFRC RHOBTB3 HSPA8 HMGCS1 BIRC3 RNASE1 HBA1 HSPA5 ATP1B1 MTPN IFITM1 LYPD3 C3 ADAM8 PLBD1 PTX3 GCA CD52 TCEAL9 CD209 RGS2 CXCL12 B3GNT5 SLC7A5 CXCL1 ALDOC PDIA4 RGS16 IRF4 CD83 AKR1C3 CHI3L2 IER5 H3-3A CXCL8 SERPINB9 PLEK HSPA1B RASD1 NET1 SLC25A19 LY6K SCD CCL4L2 IL2RA FCGR2B RAC2 MXD1 HSPH1 IL23A FOLR2 CD14 CALR ACTR2 ATF3 JMY MS4A4A VIM TNS1 SOCS3 CRYAB FCGBP PLA2G2A PLP2 CKS2 SQLE CCL8 HSPB1 RND1 ALOX5AP CPVL YWHAZ HK2 RSAD2 SLC39A14 CD300E NEDD9 ABCA1 FCGR3A BHLHE41 IQGAP2 PIM1 KBTBD8 TRIB2 SELENOP KDM5B TPM3 ID3 PAG1 CCL20 DNAJB1 LIPA MID1IP1 GLDN VCAN IL2RG OLR1 EGR2 AQP9 DNAH11 P2RY1 IL18R1 SH3BGRL3 VEGFA COXFA4L3 FDFT1 SLC2A3 GATM LILRA5 SELL GBP1 NRARP CLU MAFF SERPINH1 FPR3 FLNA RGCC NCOA7 RIPOR2 TAGAP ZFP36 HSPA1A PDGFB ADAMTS1 DDX3Y CNN2 PLOD2 AKAP12 ICAM1 JUN GPAT3 OLIG1 PADI2 ZFP36L1 CH25H NEURL2 EMP3 SLC2A5 GPNMB HSP90B1 CCDC71L BCL2A1 F13A1 LYZ RAB27A ABL2 STK17B AREG RNF19B FABP5 RNASE2 DUSP5 ARL5B PHLDA1 IFIT2 LGALS1 PFN1 IL1A HCAR3 PPIF CTSL MRC1 LEPR IFITM3 ANXA1 NUPR1 HERPUD1 AK4 CDC42EP3 ZBTB10 S100A11 MGP SERPINB1 PMP22 LCP1 SLC25A37 CLEC5A ZFAND2A NFKBIA CR1 DHCR24 C1QC POLR1F GLIPR2 SDC4 LMNA HBEGF CXCL10 FAM107B EGR4 STARD4 PRDM1 CD44 FAM43A CDKN1C MARCKSL1 CCL3 LYN GPR183 DNAJB4 CTSD H2BC5 FTH1 EZR HSPA6 EGR3 STK38L H1-10 CSTB CD48 HCAR2 IRF8 CCL22 ENO2 BCAS2 VASP KYNU TAGLN IRF1 IL10 RARRES1 KLF2 DUSP6 ZMAT3 APOD ANKRD37 CCL2 G0S2 ZEB1 APOC1 CCL4 FADS1 SIGLEC10 FLT1 PKIB ALDH1A1 NFIX ADRB1 MAP1B APOE RGL1 THBD ADGRE5 FKBP1A CEMIP2 OTUD1 ADM UGCG SNAI1 DNAAF1 SYNE2 IGFBP4 OSM C1QB EFEMP1 SRGN ARL4C NR4A1 SPP1 CCR1 H2AC25 PLIN2 CHST2 PIM2 ACSL4 C1S PRRG4 PPDPF TREM1 C1QA GZF1 UCP2 INSIG1 MERTK GDF15 IGFBP7 CLEC4E TUBA1B PHLDA2 S100A6 PDK4 PLK2 C1R SMC4 TRIB1 NR1D1 HAMP ARL4D LGALS3 COL27A1 HTRA1 TUBA4A FILIP1L FGR RASGEF1B S100A10 LDLR NDRG1 DDIT4 CCL5 CXCL2 HBA2 RND3 HMOX1 MFAP4 LYVE1 EMP1 CD69 PPA1 TNFAIP6 HOXB2 APOBEC3A SOD2 COTL1 RAB42 PLAU TNFSF14 KLF9 CAMK2N1 MCEMP1 RCAN1 GPR84 TSC22D1 LGMN HES1 NFIA S100A9 LHFPL2 ISYNA1 TNIP3 CYBB NRIP3 EREG MMP2 TCHH ARPC5 CFH DUSP2 NR4A3 IL1R2 SCIN ACTG1 ZFP36L2 EGR1 IFITM2 ACTB IGFBP5 BASP1 EGLN3 TENT5A TIMP1 RHOB MS4A7 C11orf96 SLC7A8 S100A8 CSTA CD163 SOX4 CD55 SLCO4A1 SLC39A8 TGM2 QPCT ARRDC3 CTC1 MNDA ATF5 RUNX3 PAPSS2 ADGRE2 RGS1 IL1B HBB ARHGDIB PTGS2 SIDT2 LIF LFNG TIMP3 EIF4E CLEC10A NFKBID ANXA2 NUAK2 INHBA PNCK CCR7 UACA CFP ARID5B LILRB5 GPX3 ZNF618 SERPINE1 S100A4 RBBP8 PHACTR1 HMGB2 CFL1 SLAMF8 THBS1 PSAP VSIG4 MSMO1 CXCL3 USP53 ELL2 HSPA1L HSP90AA1 ANGPTL4 TAGLN2 TNF CALM1 CCL3L1 CITED2 NR4A2 SNX10 IGF2 GPR171 IER3 FAM13A GEM IL6 IL1RN A2M CP TPM4 ACTRT3 CXCR4 ID2 NAMPT MT2A SIGLEC1 PLAC8 FN1 FBP1 GLRX SERPING1 HILPDA TUBA1A PLTP KMO DUSP4 FPR1 GNB1 BAG3 TNFAIP3 FTL CD1E GLUL HSPD1
Column: JEM_20231011_TableS3.csv--gene

Paper: PMC10826045
